Source: Rummagene, which extracts columns of genes from supplementary tables. Genes are given as human symbols even where the study used another organism, and not in the table's order.

Genes (50): ACSL1 ACTG1 ALDOC CAPG CD55 CD82 COPB2 DAZAP1 EWSR1 FABP5 GANAB GRN GSN H2AC14 HNRNPA2B1 HNRNPL HSP90AB1 HSPA8 HSPB1 HSPD1 IL3 IMPDH2 ITGB2 JMJD1C LAP3 LMAN1 MAN2B1 MCM7 MRPL46 NARS1 NONO PCBP1 PDCD6IP RNH1 RNPEP RPL13 RPL36AL RTN4 SEC22B SGK3 SYK THOC1 TLN1 TPP1 TRIM28 TSPOAP1 TUBA1A VIM YBX1 YWHAQ
Column: PRO-34-e70144.nxml-TABLE_1-Gene_name

Genes (1455): AAMP AARS1 AARS2 AASDHPPT ABCA13 ABCE1 ABCF1 ABRAXAS2 ACADM ACADVL ACAP2 ACAT1 ACBD3 ACE ACIN1 ACLY ACO2 ACOT7 ACSL3 ACSL4 ACTB ACTBL2 ACTG1 ACTL6A ACTN1 ACTN4 ACTR2 ACTR3 ACYP2 ADAR ADH5 ADRM1 ADSL ADSS2 AFG2B AGAP1 AGFG1 AGPS AGTRAP AHCTF1 AHCY AHNAK AHSA1 AIF1 AIFM1 AIMP1 AK2 AKAP4 AKAP8 AKAP8L AKAP9 AKNAD1 ALCAM ALDH1L1 ALDH2 ALDH9A1 ALDOA ALDOC ALYREF ANP32A ANP32B ANP32E ANPEP ANXA1 ANXA11 ANXA4 ANXA5 ANXA6 ANXA7 AP1B1 AP2A1 AP2M1 AP3D1 APBB1IP APEH APEX1 API5 APMAP APOBR APOC3 APRT ARCN1 ARFGAP1 ARHGAP1 ARHGAP18 ARHGAP30 ARHGAP45 ARHGDIA ARHGDIB ARHGEF1 ARHGEF2 ARHGEF26 ARID1A ARL6IP4 ARPC1B ARPC2 ARPC3 ARPC5 ASAH1 ASB2 ASPH ASS1 ATIC ATL3 ATP13A1 ATP1A1 ATP1B3 ATP2A2 ATP2B4 ATP5F1A ATP5F1B ATP5F1C ATP5F1D ATP5ME ATP5PB ATP5PD ATP6V1A ATP6V1B2 ATP6V1H ATXN2L AUP1 B2M BABAM1 BAG3 BANF1 BASP1 BAZ1A BCAT1 BCLAF1 BEX3 BID BIN2 BLTP3A BMS1 BOD1L1 BPIFC BPNT1 BRD2 BRD3 BRI3BP BRIX1 BSG BST1 BTF3 BTF3L4 BUB3 BZW1 C1QBP C2CD5 C5AR1 CA2 CAB39 CACYBP CAD CAGE1 CALR CALU CAMK2D CAND1 CANX CAP1 CAPG CAPN1 CAPN2 CAPNS1 CAPRIN1 CAPZA1 CAPZA2 CAPZB CARD11 CAST CAT CBL CBX3 CBX5 CC2D1B CCAR1 CCAR2 CCDC158 CCDC39 CCDC47 CCT2 CCT3 CCT4 CCT5 CCT6A CCT7 CCT8 CD33 CD44 CD63 CD82 CDC20 CDC37 CDC42 CDC5L CDK6 CDKN2AIP CDV3 CEBPZ CEP170 CEP290 CES1 CFDP1 CFL1 CHCHD3 CHD2 CHD4 CHI3L1 CHMP4B CHORDC1 CHRNG CIRBP CKAP4 CLGN CLIC1 CLIC4 CLINT1 CLPTM1 CLPX CLTA CLTB CLTC CMPK1 CNDP2 CNN2 CNOT10 CNOT2 CNOT3 CNP CNPY2 CNPY3 COA6 COL6A1 COL9A2 COLGALT1 COMMD6 COMT COPA COPB1 COPB2 COPG1 COPS7A CORO1A CORO1B CORO1C COTL1 CPNE1 CPPED1 CPSF6 CPSF7 CPT1A CPT2 CRELD2 CROCC CRTAP CS CSDE1 CSE1L CSK CSNK1A1 CSRP1 CSTB CSTF2 CTPS1 CTSD CTSG CTSH CTSS CUL2 CUL4B CWC15 CXCR3 CYB5R3 CYBB CYRIB DAD1 DARS1 DARS2 DAZAP1 DBI DBN1 DBNL DCD DCP1A DCPS DCTN2 DCTPP1 DDAH2 DDB1 DDOST DDT DDX1 DDX17 DDX18 DDX21 DDX23 DDX24 DDX39A DDX39B DDX42 DDX46 DDX5 DDX6 DECR1 DEK DENND4C DENR DES DGKZ DHX15 DHX16 DHX36 DHX9 DIAPH1 DIDO1 DKC1 DLD DLG1 DLST DNAH2 DNAH3 DNAH5 DNAJA1 DNAJA2 DNAJB1 DNAJB11 DNAJC8 DNAJC9 DNM1L DNM2 DNMT1 DNPH1 DNTTIP2 DOCK10 DOCK11 DOCK5 DOCK8 DOK2 DPP3 DPP7 DPP9 DPYSL2 DTD1 DTX3L DUT DYNC1H1 DYNC1I2 DYNC1LI1 DYNC2H1 DZIP3 ECH1 EEF1B2 EEF1D EEF1G EEF2 EFHD2 EFTUD2 EHMT1 EIF2A EIF2AK2 EIF2B3 EIF2B4 EIF2S1 EIF2S2 EIF3A EIF3B EIF3D EIF3E EIF3G EIF3H EIF3I EIF3J EIF3K EIF3L EIF3M EIF4A1 EIF4A3 EIF4B EIF4E EIF4EBP1 EIF4G1 EIF4G2 EIF4G3 EIF4H EIF5 EIF5B EIF6 ELAVL1 ELOC ELOVL1 EML2 ENG ENO1 ENO2 ENSA EPB41L2 EPRS1 EPS15L1 ERAP1 ERCC4 ERGIC3 ERH ERLIN1 ERLIN2 ERMP1 ERP29 ERP44 ESD ESPNL ESYT1 ESYT2 ETF1 ETFA EVL EWSR1 EXOSC8 EZR FABP5 FAH FAM107B FAM114A2 FAM120A FANCG FARSA FASN FBL FBP1 FCGRT FDPS FEN1 FERMT3 FH FKBP15 FKBP3 FKBP4 FKBP5 FLII FLNB FMNL1 FMR1 FN1 FNDC11 FNTA FOXK1 FRG1 FSCN1 FTH1 FTSJ3 FUBP1 FUS G3BP1 G3BP2 G6PD GALK1 GALM GANAB GAPDH GAPVD1 GART GATD3 GBF1 GDI1 GDI2 GFM1 GFPT1 GFUS GGCT GLA GLB1 GLO1 GLRX3 GLS GLYR1 GMFG GMPS GNAI2 GOLGA2 GOLGA3 GOLGA5 GOPC GPC4 GPI GPR161 GPX1 GPX4 GRB2 GRIPAP1 GRPEL1 GSDMD GSK3B GSN GSPT1 GSR GSTO1 GSTP1 GTF2B GTF2E2 GTF2F1 GTF2F2 GTF2I GTPBP4 H1-0 H1-10 H1-5 H4C1 HADHA HADHB HAT1 HBB HBS1L HCFC1 HCLS1 HDGF HDGFL2 HDLBP HEBP2 HEXB HIBADH HIP1R HLA-A HLA-C HLA-G HM13 HMBS HMGA1 HMGB2 HMGB3 HMGN1 HMGN2 HMGN5 HNRNPA0 HNRNPA1 HNRNPA2B1 HNRNPA3 HNRNPAB HNRNPD HNRNPDL HNRNPF HNRNPH1 HNRNPH2 HNRNPH3 HNRNPK HNRNPL HNRNPM HNRNPR HNRNPU HNRNPUL1 HOMER3 HP1BP3 HPRT1 HSD17B10 HSD17B12 HSD17B4 HSP90AA1 HSP90AB1 HSP90B1 HSPA2 HSPA4 HSPA4L HSPA5 HSPA8 HSPA9 HSPB1 HSPD1 HSPE1 HSPH1 HTATSF1 HUWE1 HYOU1 IARS1 IARS2 ICAM1 IDH1 IDH2 IFI16 IFIT3 IGF2BP2 IGLL5 IL1B ILF2 ILF3 ILK IMMT IMPA1 IMPDH2 INF2 INPP5D INPPL1 INTS12 INTS3 IPO5 IPO7 IQGAP1 IQGAP2 IRF2BP2 ISG15 ITGA5 ITGAM ITGAX ITGB1 ITGB2 ITPR1 JMJD1C JPT1 KARS1 KATNAL2 KBTBD11 KCTD12 KDM1B KDM5C KHSRP KIF26B KIF2A KIF5B KLC1 KMT2C KPNA2 KPNB1 KRI1 KRT6B KTI12 KTN1 LACTB LAMP1 LAMP2 LAP3 LAPTM5 LARP1 LARP7 LARS1 LAS1L LASP1 LAT2 LBR LCP1 LCP2 LDHA LDHB LEO1 LETM1 LGALS1 LGALS13 LGALS9 LIG1 LIMA1 LIMS1 LMAN1 LMAN2 LMNA LMNB1 LMNB2 LMO7 LONP1 LPCAT2 LPP LRCH4 LRPPRC LRRC59 LRRC8C LRRFIP1 LSM3 LTA4H LTV1 LUC7L3 LYAR M6PR MACROH2A1 MAN2A1 MAN2B1 MANF MAP2K2 MAP4 MAPK1 MAPRE1 MARCKS MARCKSL1 MAT2A MATR3 MAX MBP MCM2 MCM3 MCM4 MCM5 MCM6 MCM7 MCTS1 MDH1 MDH2 ME2 MEPCE METAP2 MFAP1 MICAL1 MKI67 MLEC MLH1 MMAB MMP14 MMP24 MMP9 MNDA MPRIP MRPL45 MRPS31 MSH6 MSMO1 MSN MT-CO2 MTDH MTHFD1 MTHFD1L MTPN MTREX MVP MX1 MYADM MYDGF MYH11 MYH14 MYH16 MYH7B MYH9 MYL6 MYO18A MYO1F MYO6 MYO9B NAA10 NAA15 NACA NAE1 NAP1L1 NAP1L4 NAPA NAPRT NARS1 NASP NAXE NCBP1 NCBP2 NCF2 NDRG1 NDUFS1 NDUFV1 NECAP2 NELFE NFKB2 NIBAN1 NIBAN2 NIFK NIT2 NME1 NMI NMT1 NNT NOLC1 NONO NOP2 NOP56 NOP58 NPLOC4 NPM1 NPY5R NRDC NSF NSUN2 NT5DC1 NUCKS1 NUCLEOLIN NUDC NUDT5 NUFIP2 NUMA1 NUP107 NUP210 NUP50 NUP62 NUP93 NUSAP1 NXF1 OAS2 OAT OCIAD1 OGFR OLA1 OPA1 OPTN OR5AR1 OSBP OSBPL8 OSTF1 OTUB1 OTUD6B OXSR1 P3H1 P4HA1 P4HB PA2G4 PABPC1 PABPC4 PABPN1 PACSIN2 PAG1 PAICS PAK2 PAPOLA PARK7 PARP1 PBDC1 PCBP2 PCF11 PCM1 PCNA PCNP PCSK5 PCYT1A PDAP1 PDCD6IP PDHA1 PDHB PDHX PDIA3 PDIA4 PDIA6 PDLIM7 PDS5A PDS5B PDZRN3 PEA15 PEAK1 PEBP1 PECAM1 PES1 PEX14 PFDN2 PFKL PFKP PFN1 PGD PGK1 PGM2 PGRMC1 PGRMC2 PHF6 PHGDH PHPT1 PICALM PIEZO2 PIK3AP1 PIK3CG PIK3R1 PITPNB PKM PKN1 PLAA PLAUR PLCB2 PLCB3 PLCG2 PLD3 PLEC PLEK PLEKHO2 PLIN3 PLIN5 PLP2 PLRG1 PNN PNO1 PNP PNPT1 POGZ POLD1 POLDIP3 POLE3 POLR2A POLR2B PPA1 PPA2 PPIA PPIB PPIE PPIF PPIH PPIL4 PPM1B PPM1F PPM1G PPP1R14B PPP1R7 PPP1R9B PPP2R1A PPP2R2A PPP4R1 PPP4R2 PPP5C PPP6R1 PPP6R3 PPRC1 PPT1 PQBP1 PRDX1 PRDX2 PRDX3 PRDX6 PREP PRKAA1 PRKAR2A PRKCD PRKCSH PRKDC PRMT5 PRPF19 PRPF31 PRPF40A PRPF6 PRPF8 PRRC2A PRRC2C PSAP PSAT1 PSIP1 PSMA1 PSMA2 PSMA3 PSMA4 PSMA5 PSMA6 PSMB1 PSMB4 PSMB6 PSMB7 PSMC1 PSMC2 PSMC3 PSMC4 PSMC5 PSMC6 PSMD1 PSMD14 PSMD2 PSMD3 PSMD4 PSMD7 PSME1 PSME2 PSMG1 PSPC1 PTBP1 PTGES3 PTMA PTPN1 PTPN12 PTPN18 PTPN6 PTPRC PTPRE PUF60 PURA PURB PWP2 PYCARD PYGL PYM1 QPRT RAB10 RAB11FIP1 RAB1B RAB21 RAB27A RAB29 RAB2A RAB35 RAB3GAP1 RAB44 RAB5C RAB7A RAB8A RAB8B RAC2 RACK1 RAD21 RAD23A RAD23B RAD50 RALY RAN RANBP1 RANBP10 RANBP2 RANBP3 RANGAP1 RAP1A RAP1B RARS1 RBBP4 RBBP7 RBM12 RBM14 RBM15 RBM17 RBM25 RBM3 RBM39 RBM47 RBM8A RBX1 RCC1 RCC2 RCN1 RCSD1 RDX REEP5 RELA RER1 RESF1 RFC1 RGS10 RHEB RHOA RHOC RHOG RIF1 RIN3 RING1 RNASEH2C RNASET2 RNF214 RNH1 RNPEP RNPS1 RP2 RPA1 RPL10 RPL10A RPL11 RPL12 RPL13 RPL15 RPL18 RPL19 RPL21 RPL22 RPL23 RPL23A RPL24 RPL28 RPL29 RPL3 RPL30 RPL31 RPL34 RPL35 RPL35A RPL4 RPL5 RPL6 RPL7 RPL7A RPL8 RPL9 RPLP1 RPLP2 RPN1 RPN2 RPS10 RPS11 RPS12 RPS13 RPS14 RPS15 RPS16 RPS17 RPS18 RPS19 RPS2 RPS20 RPS21 RPS23 RPS24 RPS25 RPS27 RPS3 RPS3A RPS6 RPS7 RPS8 RPS9 RPSA RPTOR RRBP1 RRM1 RRM2 RRP1 RSL1D1 RTCB RTN1 RTN4 RUFY1 RUVBL1 RUVBL2 S100A11 S100A4 SACM1L SAE1 SAFB SAFB2 SAMHD1 SAMM50 SAP18 SAP30BP SAR1A SART1 SART3 SCAF11 SCAF4 SCAF8 SCARB2 SCCPDH SCP2 SCYL1 SDC2 SDCBP SDE2 SEC13 SEC22B SEC23B SEC24C SEC24D SEC31A SEC61A1 SEC61B SEC62 SEC63 SEL1L SERBP1 SERPINH1 SETD3 SF1 SF3A1 SF3A2 SF3A3 SF3B1 SF3B2 SF3B3 SF3B4 SFMBT2 SFN SFPQ SGTA SH3BGRL SH3BGRL3 SH3BP1 SH3GLB1 SH3KBP1 SHARPIN SHMT2 SIRPA SKOR1 SKP1 SLC16A1 SLC16A3 SLC16A7 SLC1A5 SLC25A1 SLC25A23 SLC25A3 SLC29A1 SLC2A1 SLC2A5 SLC30A1 SLC35A1 SLC38A10 SLC3A2 SLC4A1AP SLC7A5 SLK SLTM SMAP2 SMARCA2 SMARCA4 SMARCA5 SMARCC1 SMARCC2 SMARCD2 SMARCE1 SMC1A SMC2 SMC3 SMC4 SMCHD1 SMG8 SMNDC1 SMU1 SND1 SNRNP200 SNRNP40 SNRNP70 SNRPA1 SNRPB2 SNRPD3 SNRPF SNW1 SNX2 SNX3 SOD1 SOD2 SON SORBS1 SORD SOX12 SP110 SPAG5 SPAG9 SPART SPATS2L SPCS2 SPN SPP1 SPTAN1 SPTBN1 SQOR SQSTM1 SRM SRP14 SRP68 SRP72 SRPRA SRPRB SRRM1 SRRM2 SRRT SRSF1 SRSF10 SRSF11 SRSF2 SRSF3 SRSF4 SRSF5 SRSF6 SRSF7 SRSF9 SS18 SSB SSR1 SSRP1 STAT1 STIP1 STK10 STMN1 STMN2 STOML2 STRAP STT3A STT3B STXBP3 STXBP5 SUB1 SUCLG2 SUGT1 SUMO2 SUMO3 SUN2 SUPT16H SUPT6H SURF4 SYK SYNCRIP SYNRG TACC1 TAF15 TAGLN2 TALDO1 TAOK3 TAP1 TAPBP TARDBP TARS1 TBC1D5 TBCA TBL1XR1 TCEA1 TCERG1 TCOF1 TCP1 TENT2 TERF2IP TES TEX264 TFG TFRC TGFB1 TGM2 TGOLN2 THRAP3 THSD7A TIA1 TIAL1 TIMM50 TIMMDC1 TIPRL TKT TLN1 TMED10 TMED2 TMED4 TMED9 TMEM43 TMPO TMX1 TMX3 TNPO1 TNS3 TOE1 TOMM40 TOP1 TOP2A TOP2B TOR1AIP1 TOR1AIP2 TP53BP1 TPD52 TPD52L2 TPI1 TPM4 TPP1 TPP2 TPR TPT1 TRAP1 TRIM16 TRIM24 TRIM25 TRIM28 TRIM33 TRIR TRMT2A TRPC1 TSC2 TSPYL5 TTYH3 TUBA4A TUBAL3 TUBB TUBB4A TUBB4B TUBB6 TUFM TWF2 TXLNA TXN TXNDC12 TXNL1 TXNRD1 TYMP U2AF1 U2AF2 U2SURP UBA1 UBA2 UBA6 UBA7 UBAP2 UBAP2L UBE2E2 UBE2K UBE2L3 UBE2M UBE2Q2 UBQLN1 UBQLN2 UBR4 UBTF UBXN1 UBXN4 UGGT1 UGP2 UPF1 UPF3B UQCRB UQCRC1 UQCRC2 URGCP USO1 USP14 USP19 USP39 USP47 USP5 USP7 UTRN UTS2 VAPA VARS1 VASP VAT1 VCL VCP VCPIP1 VDAC1 VDAC2 VDAC3 VIM VIPR2 VPS26A VPS29 VPS35 WARS1 WAS WASF2 WDHD1 WDR1 WDR11 WDR12 WDR26 WDR5 WDR77 WTAP XPNPEP1 XPOT XRCC5 XRCC6 XRN2 YAF2 YARS1 YBX1 YBX3 YLPM1 YWHAB YWHAE YWHAG YWHAH YWHAQ YWHAZ YY1 ZBBX ZBED11 ZC3H11A ZC3H14 ZC3H18 ZC3H4 ZC3HAV1 ZFR ZMPSTE24 ZMYND8 ZNF20 ZNF436 ZNF563 ZNF691 ZNF787 ZPR1 ZRANB2 ZYX
Column: PRO-34-e70144-s002.xlsx-Supplementary_Table_1-Unnamed_1

Genes (1334): AAMP AARS1 AARS2 AASDHPPT ABCA13 ABCE1 ABCF1 ACADM ACADVL ACAT1 ACBD3 ACE ACIN1 ACLY ACO2 ACOT7 ACSL3 ACSL4 ACTB ACTBL2 ACTG1 ACTL6A ACTN1 ACTN4 ACTR3 ACYP2 ADAR ADH5 ADRM1 ADSL ADSS2 AFG2B AGAP1 AGPS AGTRAP AHCTF1 AHCY AHNAK AHSA1 AIF1 AIFM1 AIMP1 AK2 AKAP4 AKAP8 AKAP8L AKNAD1 ALDH1L1 ALDH2 ALDH9A1 ALDOA ALDOC ALYREF ANP32A ANP32B ANP32E ANPEP ANXA1 ANXA11 ANXA4 ANXA5 ANXA6 ANXA7 AP1B1 AP2A1 AP2M1 AP3D1 APBB1IP APEH APEX1 API5 APMAP APOBR APOC3 APRT ARFGAP1 ARHGAP1 ARHGAP17 ARHGAP30 ARHGAP45 ARHGDIA ARHGDIB ARHGEF1 ARHGEF2 ARHGEF26 ARID1A ARL6IP4 ARL8B ARPC1B ARPC2 ARPC3 ARPC5 ASAH1 ASB2 ASPH ASS1 ATIC ATL3 ATP13A1 ATP1A1 ATP2A2 ATP2B4 ATP5F1A ATP5F1B ATP5F1C ATP5F1D ATP5ME ATP5PB ATP5PD ATP6V1A ATP6V1E1 ATP6V1G1 ATP6V1H ATXN2L AUP1 B2M BABAM1 BANF1 BASP1 BAZ1A BCLAF1 BEX3 BID BIN2 BLTP3A BMS1 BOD1L1 BOP1 BPIFC BRD2 BRD3 BRIX1 BSG BST1 BTF3 BTF3L4 BUB3 BZW1 C1QBP C2CD5 CA2 CAB39 CACYBP CAGE1 CALR CALU CAND1 CANX CAP1 CAPG CAPN1 CAPN2 CAPNS1 CAPRIN1 CAPZA1 CAPZA2 CAPZB CARD11 CAST CAT CBL CBX3 CBX5 CC2D1B CCAR1 CCAR2 CCDC158 CCDC39 CCDC47 CCT3 CCT5 CCT6A CCT7 CD109 CD33 CD44 CD63 CD82 CDC20 CDC37 CDC5L CDK6 CDKN2AIP CDV3 CEBPZ CEP170 CEP290 CES1 CFDP1 CFL1 CHCHD3 CHD2 CHD4 CHI3L1 CHMP4B CHORDC1 CHRNG CIRBP CKAP4 CLGN CLIC1 CLIC4 CLINT1 CLPTM1 CLPX CLTA CLTB CLTC CMPK1 CNDP2 CNN2 CNOT10 CNOT2 CNOT3 CNP CNPY2 CNPY3 COA6 COL6A1 COL9A2 COLGALT1 COMMD6 COMT COPA COPB1 COPB2 COPE COPG1 COPS7A CORO1A CORO1B CORO1C COTL1 CPPED1 CPSF6 CPSF7 CPT1A CPT2 CRELD2 CROCC CRTAP CS CSE1L CSK CSNK1A1 CSRP1 CSTB CSTF2 CTPS1 CTSD CTSG CTSH CTSL CTSS CUL2 CUL4B CWC15 CXCR3 CYB5R3 CYBB CYRIB DARS1 DAZAP1 DBI DBN1 DBNL DCD DCP1A DCPS DCTN2 DCTPP1 DDB1 DDT DDX1 DDX17 DDX18 DDX23 DDX24 DDX39A DDX39B DDX3X DDX42 DDX46 DDX6 DECR1 DEK DENND4C DENR DES DGKZ DHX15 DHX16 DHX36 DHX9 DIAPH1 DIDO1 DKC1 DLAT DLG1 DLST DNAH2 DNAH3 DNAH5 DNAJA1 DNAJB1 DNAJB11 DNAJC8 DNAJC9 DNM1L DNM2 DNMT1 DNPH1 DNTTIP2 DOCK10 DOCK11 DOCK5 DOCK8 DOK2 DPP3 DPP7 DPP9 DPYSL2 DTD1 DTX3L DUT DYNC1H1 DYNC1I2 DYNC1LI1 DYNC2H1 DZIP3 ECH1 EEF1B2 EEF1D EEF1G EEF2 EFHD2 EFTUD2 EHD1 EHMT1 EIF2A EIF2AK2 EIF2B3 EIF2B4 EIF2S1 EIF2S2 EIF3A EIF3D EIF3I EIF3K EIF3L EIF3M EIF4A1 EIF4A3 EIF4B EIF4E EIF4EBP1 EIF4G1 EIF4G2 EIF4G3 EIF4H EIF5B EIF6 ELAVL1 ELOC ELOVL1 EML2 ENG ENO1 ENO2 ENSA EPB41L2 EPRS1 EPS15L1 ERAP1 ERCC4 ERGIC3 ERH ERLIN1 ERLIN2 ERMP1 ERP29 ERP44 ESYT1 ESYT2 ETFA ETHE1 EVL EWSR1 EXOSC8 EZR FABP5 FAH FAM107B FAM114A2 FANCG FARSA FARSB FASN FBL FCGRT FDPS FEN1 FERMT3 FH FKBP15 FKBP3 FKBP4 FKBP5 FLII FLNB FMNL1 FMR1 FN1 FNDC11 FNTA FOXK1 FRG1 FSCN1 FTH1 FTSJ3 FUBP1 FUS G3BP1 G3BP2 G6PD GALM GANAB GAPDH GAPVD1 GART GATD3 GBF1 GDI1 GDI2 GFM1 GFUS GGCT GIGYF2 GLA GLB1 GLO1 GLS GLYR1 GMFG GMPS GNAI2 GNS GOLGA2 GOLGA5 GOPC GPC4 GPI GPX1 GPX4 GRB2 GRHPR GRIPAP1 GRPEL1 GSDMD GSK3B GSN GSR GSTO1 GSTP1 GTF2B GTF2E2 GTF2F1 GTF2F2 GTPBP4 H1-0 H1-10 H1-5 H4C1 HADHA HADHB HAGH HAT1 HBS1L HCLS1 HDGF HDGFL2 HDLBP HEBP2 HEXB HIBADH HIP1R HLA-A HLA-C HLA-G HM13 HMBS HMGA1 HMGB2 HMGB3 HMGN1 HMGN2 HMGN5 HNRNPA0 HNRNPA1 HNRNPAB HNRNPD HNRNPF HNRNPH2 HNRNPL HNRNPM HNRNPR HNRNPU HNRNPUL1 HOMER3 HP1BP3 HPRT1 HSD17B10 HSD17B12 HSD17B4 HSP90AA1 HSP90AB1 HSP90B1 HSPA2 HSPA4 HSPA4L HSPA5 HSPA8 HSPA9 HSPB1 HSPD1 HSPE1 HTATSF1 HUWE1 HYOU1 IARS1 IARS2 IDH1 IDH2 IFIT3 IGF2BP2 IL1B ILF2 ILK IMMT IMPA1 IMPDH2 INF2 INPP5D INTS12 INTS3 IPO7 IQGAP1 IQGAP2 IRF2BP2 ISG15 ITGA5 ITGAL ITGAM ITGAX ITGB2 JAGN1 JMJD1C JPT1 KARS1 KATNAL2 KBTBD11 KCTD12 KDM1B KDM5C KHSRP KIF26B KIF2A KIF5B KLC1 KMT2C KPNA2 KRI1 KTI12 KTN1 LAMP1 LAMP2 LAP3 LARP1 LARP7 LARS1 LAS1L LASP1 LAT2 LBR LCP1 LDHA LEO1 LETM1 LGALS13 LGALS9 LIG1 LIMA1 LIMS1 LMAN2 LMNA LMNB2 LMO7 LONP1 LPCAT2 LPP LRCH4 LRPPRC LRRC59 LRRC8C LSM3 LTA4H LTV1 LUC7L3 LYAR LYN LYPLA1 M6PR MACROH2A1 MAN2A1 MAN2B1 MANF MAP2K2 MAP4 MAPK1 MAPRE1 MARCKS MARCKSL1 MAT2A MATR3 MAX MBP MCM2 MCM3 MCM4 MCM5 MCM6 MCM7 MCTS1 MDH1 MDH2 ME2 MEPCE METAP2 MFAP1 MICAL1 MKI67 MLEC MLH1 MMAB MMP24 MMP9 MNDA MOGS MPRIP MRPL45 MRPS31 MSH6 MSMO1 MSN MSRA MT-CO2 MTDH MTHFD1 MTHFD1L MTPN MTREX MTSS1 MVP MX1 MYADM MYDGF MYH11 MYH14 MYH16 MYH7B MYH9 MYL6 MYO18A MYO1F MYO6 NAA10 NAA15 NACA NAE1 NAP1L1 NAP1L4 NAPA NAPRT NARS1 NASP NAXE NCBP1 NCBP2 NDRG1 NDUFS1 NDUFS4 NDUFV1 NECAP2 NELFE NFKB2 NIBAN1 NIFK NIT2 NMI NMT1 NNT NOLC1 NONO NOP56 NOP58 NPLOC4 NRDC NSF NSUN2 NT5DC1 NUCB1 NUCKS1 NUCLEOLIN NUDC NUDT5 NUMA1 NUMB NUP107 NUP214 NUP50 NUP62 NUP93 NUSAP1 NXF1 OAS2 OAT OCIAD1 OGDH OGFR OLA1 OPTN OR5AR1 OSBP OSTF1 OTUB1 OTUD6B P3H1 P4HA1 P4HB PA2G4 PABPC1 PABPC4 PABPN1 PACSIN2 PAG1 PAICS PAPOLA PARK7 PARP1 PBDC1 PCF11 PCMT1 PCNP PCSK5 PCYT1A PDAP1 PDCD6IP PDHA1 PDHB PDHX PDIA3 PDIA4 PDIA6 PDLIM7 PDS5A PDS5B PDZRN3 PEA15 PEAK1 PEBP1 PECAM1 PEPD PES1 PEX14 PFDN2 PFKL PFKP PFN1 PGD PGK1 PGM2 PGRMC1 PHF6 PHGDH PHPT1 PICALM PIEZO2 PIK3AP1 PIK3CG PIK3R1 PITPNB PKM PKN1 PLAA PLAUR PLCB2 PLCB3 PLCG2 PLD3 PLEC PLEK PLEKHO2 PLIN2 PLIN3 PLIN5 PLP2 PLRG1 PNN PNO1 PNP POGZ POLD1 POLDIP3 POLE3 POLR2A POLR2B PPA1 PPA2 PPIA PPIB PPIE PPIH PPIL4 PPM1B PPM1F PPM1G PPP1R14B PPP1R7 PPP1R9B PPP2R2A PPP4R1 PPP4R2 PPP5C PPP6R1 PPP6R3 PPRC1 PPT1 PQBP1 PRDX1 PRDX2 PRDX3 PRDX6 PREP PRKAA1 PRKAR2A PRKCD PRKCSH PRKDC PRMT5 PRPF19 PRPF31 PRPF6 PRPF8 PRRC2A PRRC2C PSAT1 PSIP1 PSMA1 PSMA2 PSMA3 PSMA4 PSMA5 PSMA6 PSMB4 PSMB6 PSMB7 PSMC1 PSMC2 PSMC3 PSMC4 PSMC5 PSMC6 PSMD1 PSMD14 PSMD2 PSMD3 PSMD7 PSME1 PSME2 PSMG1 PSPC1 PTBP1 PTGES3 PTMA PTPN1 PTPN18 PTPN6 PTPRC PTPRE PUF60 PURA PURB PWP2 PYCARD PYGL PYM1 QPRT RAB10 RAB11FIP1 RAB21 RAB27A RAB29 RAB2A RAB35 RAB3GAP1 RAB44 RAB5C RAB7A RAB8A RAB8B RAC2 RACK1 RAD21 RAD23A RAD50 RALY RAN RANBP1 RANBP10 RANBP3 RANGAP1 RAP1A RARS1 RBBP4 RBM12 RBM14 RBM15 RBM17 RBM25 RBM3 RBM39 RBM47 RBM8A RBX1 RCC2 RCN1 RCSD1 RDX REEP5 RER1 RESF1 RFC1 RGS10 RHEB RHOA RHOC RHOG RIF1 RIN3 RING1 RNASEH2C RNASET2 RNF214 RNH1 RNPEP RNPS1 RP2 RPA1 RPL10 RPL10A RPL11 RPL12 RPL13 RPL15 RPL18 RPL19 RPL21 RPL22 RPL23 RPL23A RPL28 RPL29 RPL3 RPL30 RPL31 RPL34 RPL35 RPL35A RPL37 RPL4 RPL5 RPL6 RPL7 RPL7A RPL8 RPL9 RPLP2 RPN1 RPS10 RPS12 RPS13 RPS15 RPS16 RPS17 RPS18 RPS19 RPS2 RPS20 RPS21 RPS24 RPS25 RPS27 RPS3 RPS3A RPS6 RPS7 RPS8 RPS9 RPSA RPTOR RRM1 RRM2 RRP1 RTCB RTN4 RUFY1 RUVBL1 RUVBL2 S100A4 SACM1L SAE1 SAFB SAFB2 SAMHD1 SAMM50 SAP18 SAP30BP SAR1A SART1 SART3 SCAF11 SCAF8 SCARB2 SCCPDH SCP2 SCYL1 SDC2 SDCBP SDE2 SEC13 SEC22B SEC23A SEC23B SEC24C SEC31A SEC61A1 SEC61B SEC63 SEL1L SERBP1 SERPINH1 SETD3 SF3A1 SF3A2 SF3A3 SF3B1 SF3B2 SF3B3 SFMBT2 SFN SFPQ SGTA SH3BGRL SH3BGRL3 SH3BP1 SH3GLB1 SH3KBP1 SHARPIN SHMT2 SIRPA SKOR1 SKP1 SLC16A1 SLC16A3 SLC16A7 SLC1A5 SLC25A1 SLC25A23 SLC29A1 SLC2A1 SLC2A5 SLC30A1 SLC35A1 SLC38A10 SLC3A2 SLC4A1AP SLC7A5 SLK SLTM SMAP2 SMARCA2 SMARCA4 SMARCA5 SMARCC1 SMARCC2 SMARCD2 SMARCE1 SMC1A SMC2 SMC3 SMC4 SMCHD1 SMG8 SMNDC1 SMU1 SND1 SNRNP200 SNRNP40 SNRNP70 SNRPA1 SNRPB2 SNRPD2 SNRPD3 SNRPF SNW1 SNX2 SNX3 SOD1 SOD2 SORBS1 SORD SOX12 SP110 SPAG5 SPART SPATS2L SPCS2 SPECC1 SPN SPP1 SPTAN1 SQOR SQSTM1 SRM SRP14 SRP68 SRPRA SRPRB SRRM1 SRRM2 SRRT SRSF1 SRSF10 SRSF11 SRSF2 SRSF3 SRSF4 SRSF5 SRSF6 SRSF9 SS18 SSB SSR1 SSRP1 STAT1 STIP1 STK10 STMN1 STMN2 STOML2 STRAP STXBP3 STXBP5 SUB1 SUCLG2 SUGT1 SUMO2 SUMO3 SUN2 SUPT16H SUPT6H SYK SYNRG TACC1 TAF15 TAGLN2 TALDO1 TAOK3 TAP1 TAPBP TARDBP TARS1 TBC1D5 TBCA TBL1XR1 TCEA1 TCERG1 TCOF1 TCP1 TENT2 TERF2IP TES TFG TFRC TGFB1 TGM2 TGOLN2 THRAP3 THSD7A THUMPD1 TIA1 TIAL1 TIMM50 TIMMDC1 TKT TLN1 TMED2 TMED4 TMED9 TMEM43 TMPO TMX1 TNPO1 TNS3 TOE1 TOP2A TOP2B TOR1AIP1 TP53BP1 TPD52 TPD52L2 TPI1 TPM4 TPP1 TPR TPT1 TRAP1 TRIM16 TRIM24 TRIM25 TRIM28 TRIR TRMT2A TSC2 TSPYL5 TUBA4A TUBAL3 TUBB TUBB4A TUBB4B TUBB6 TUFM TWF2 TXLNA TXNDC12 TXNRD1 TYMP U2AF1 U2AF2 U2SURP UBA1 UBA2 UBA6 UBA7 UBE2E2 UBE2J1 UBE2K UBE2L3 UBE2M UBE2Q2 UBQLN1 UBQLN2 UBR4 UBTF UBXN4 UGGT1 UGP2 UPF1 UPF3B UQCRB UQCRC1 UQCRC2 URGCP USP14 USP19 USP39 USP47 USP5 USP7 UTS2 VAPA VARS1 VASP VAV3 VCL VCP VCPIP1 VDAC1 VDAC2 VIM VIPR2 VPS26A VPS35 WARS1 WAS WASF2 WDHD1 WDR1 WDR11 WDR26 WDR5 WDR77 WTAP XPOT XRCC5 XRCC6 XRN2 YAF2 YARS1 YBX1 YBX3 YLPM1 YWHAB YWHAE YWHAG YWHAH YWHAQ YWHAZ YY1 ZBBX ZBED11 ZC3H14 ZC3H18 ZC3H4 ZFR ZMPSTE24 ZMYND8 ZNF20 ZNF326 ZNF563 ZNF691 ZNF787 ZPR1 ZYX
Column: PRO-34-e70144-s002.xlsx-Supplementary_Table_2-Unnamed_1

Genes (702): AAAS AAR2 AARS1 ABI1 ABRACL ACADVL ACAT2 ACIN1 ACLY ACOT8 ACSL1 ACSL4 ACTN1 ACTR2 ADAR ADGRA2 ADRM1 ADSS2 AFG2B AHNAK AHSG AIF1 AIFM1 AIMP1 AK2 AK9 ALB ALDH9A1 ALDOA ALDOC ALKBH1 ALYREF ANKHD1 ANTKMT ANXA4 APEH APEX1 API5 APOC3 APOE APRT ARAP1 ARFIP1 ARGLU1 ARHGAP15 ARHGEF2 ARID1A ARMC1 ARMCX3 ARPC2 ARPC5 ASB12 ASPSCR1 ATF6B ATP5F1A ATP5F1B ATP5F1C ATP5IF1 ATP5PF ATP6V1A ATXN2L AZU1 BAG2 BAG3 BCL2L11 BID BLOC1S5 BLVRB BOP1 BZW1 CAD CALR CAMSAP1 CANX CAP1 CAPG CAPN1 CAPZA2 CAPZB CARD8 CARHSP1 CBLL1 CCT2 CCT4 CCT5 CCT7 CCT8 CD276 CD55 CD82 CDC27 CDC50A CDKN2AIP CDV3 CEP128 CEP43 CERS1 CES3 CFL1 CIAO2B CLTB CMAS CMTM6 CNBP CNN2 CNOT9 CNPY2 CNTN5 COG1 COG4 COLGALT1 COPA COPB2 COPRS COPS3 COQ7 CORO1A COX15 COX4I1 COX5A COX5B COX6A1 CPT2 CRELD2 CRTC2 CSTB CTBS CTDSP1 CTPS1 CTU2 CYB561D2 CYRIA CYTH4 DAD1 DAP3 DAZAP1 DBI DDX18 DDX56 DENR DERL1 DFFA DHX38 DIABLO DIAPH2 DLST DNAJC11 DNAJC7 DNLZ DNTTIP1 DOCK8 DOK1 DPP3 DPP7 DPY30 DPYSL2 DR1 DRAP1 DSTN DUS3L DUSP12 DUT DYNC1H1 ECHS1 ECM1 ECSIT EDC4 EDF1 EEA1 EEF1D EEF1G EFHD2 EGLN1 EHMT2 EIF3B EIF3J EIF3L EIF3M EIF4A2 EIF4A3 EIF4B EIF4EBP1 EIF4EBP2 EIF4H ELAVL1 ELOA EMC2 EMC7 EML4 ENG ENO1 ERH ERO1A ESF1 ETV6 EVL EWSR1 EXOC4 EXOC5 EXOC6 EXOSC3 EXOSC5 EXOSC7 EXOSC8 EXOSC9 EZR F8A1 FABP5 FAM50A FARSA FASN FBP1 FBRS FBXO9 FERMT3 FHL3 FKBP8 FOXRED1 FRYL FTH1 FXN G6PD GABPA GAN GANAB GAPDH GCN1 GGPS1 GIGYF1 GIGYF2 GLCCI1 GMFG GNAI2 GNG12 GOLGA2 GOLGA3 GOSR1 GPATCH4 GPD2 GRIPAP1 GRN GSN GSS GSTM3 GTF2A1 GTF2F1 GTF2I GTF3C5 GUSB H1-0 H4C1 HACD2 HADH HCFC1 HDDC2 HDDC3 HDLBP HEATR1 HIF1AN HIGD1A HINT1 HMBS HMGA1 HNRNPA1 HNRNPA2B1 HNRNPA3 HNRNPC HNRNPH1 HNRNPH3 HNRNPK HNRNPL HNRNPU HRNR HSP90AA1 HSP90AB1 HSP90B1 HSPA5 HSPA8 HSPA9 HSPB1 HSPD1 HTATSF1 HUWE1 HVCN1 HYOU1 IAH1 IDH1 IFIT2 IGBP1 IK IL3 ILF3 ILK IMMT IMPDH2 INIP IPO4 IQGAP1 IRAG2 IRS2 ISCA2 ITGA5 ITGAL ITGB2 IVD JMJD1C JPT1 KCTD10 KIF5B KMT2E KPNA2 KPNA4 KPNA6 KRR1 L3HYPDH LAMC1 LAP3 LARP1 LARP4B LCP1 LEMD3 LGALS1 LILRB4 LMAN1 LMAN2 LMNA LMNB1 LRPPRC LSM14A LSM2 LSM3 LSM5 LSM8 LSP1 LUZP1 LYPLA2 LYPLAL1 MAD1L1 MAN1A1 MAN2B1 MAP2K7 MAP4 MAPK3 MAPRE1 MARS2 MBP MCM3 MCM6 MCM7 MEAF6 MEF2C MEFV MESD METAP2 MFSD2A MICAL1 MIEN1 MIER1 MIF MRPL17 MRPL42 MRPL46 MRPL49 MRPS35 MSN MTHFD1 MYDGF MYH9 MYO18B NANS NAP1L1 NAPA NARS1 NAT10 NCAPH NCBP2 NDFIP1 NDUFA12 NDUFA13 NDUFAB1 NEDD4L NFYC NHP2 NIN NIPA1 NIPSNAP1 NOL9 NONO NR3C1 NSDHL NTAQ1 NUBP1 NUDT16L1 NUDT5 NUP153 NUP93 NXF1 OAT OCRL OGA OGFR OGT OS9 OSBPL2 OSTM1 OTUD4 OTUD6B P4HB PABPN1 PAFAH1B2 PAFAH1B3 PAK1 PAK2 PARK7 PARP1 PBDC1 PBXIP1 PCBP1 PCBP2 PCMT1 PCYT1A PDCD5 PDCD6IP PDCL3 PDIA3 PDIA4 PDIA6 PDLIM1 PDLIM5 PEX14 PEX19 PFN1 PGK1 PHB2 PHF6 PI4K2A PIGS PIH1D1 PIKFYVE PKM PLD4 PLEKHF1 PLEKHG2 PLEKHO2 PLIN3 PLRG1 PMM2 PMPCB POLD1 POLD2 POLE4 POLR1D POLR1G POLR2A POLR2E PPA1 PPA2 PPCS PPIA PPIB PPID PPIE PPIH PPP1CA PPP1CC PPP1R11 PPP1R12C PPP3CA PPT1 PPWD1 PREP PRKAR1A PRKCD PRKCSH PRKDC PRPF31 PRPF8 PRSS35 PSAP PSMA3 PSMC2 PSMC3 PSMC5 PSMD12 PSMD4 PSMD5 PSME2 PSMG1 PTBP1 PTGES3 PTMA PYGL PYM1 RAB21 RAB32 RABIF RACK1 RAD50 RAMAC RASGRP2 RBBP4 RBBP7 RBX1 RER1 RFC5 RHBDF2 RIMS2 RLIM RNF10 RNF115 RNF181 RNF5 RNH1 RNPEP ROCK2 RPL11 RPL13 RPL19 RPL29 RPL30 RPL4 RPN1 RPRD1B RPS11 RPS14 RPS15 RPS15A RPS2 RPS20 RPS21 RPS3A RPS6 RPS8 RRS1 RTN4 RUNX1 RUSF1 RUVBL1 RUVBL2 RWDD4 S100A11 S100A4 SAE1 SCAMP3 SCFD1 SCO2 SDHC SEC13 SEC22B SEC23B SERBP1 SERPINB8 SF1 SF3A1 SF3A3 SF3B1 SF3B2 SF3B3 SF3B4 SFPQ SFXN1 SFXN4 SGK3 SH3BGRL3 SHCBP1 SHFL SHMT2 SIK3 SLC12A9 SLC25A11 SLC2A1 SLC2A5 SLC35E1 SLC7A5 SLTM SMARCA2 SMC3 SMCHD1 SMU1 SNAP23 SNAP29 SNAPIN SND1 SNRPC SNRPD2 SNW1 SNX27 SNX5 SON SORD SPAG9 SPG21 SPRED2 SPTAN1 SRM SRP14 SRSF2 SRSF6 SSBP1 SSNA1 SSRP1 STIP1 STK38L STMN1 STOML2 SUPT16H SUPT4H1 SYK TAF12 TARDBP TARS1 TBC1D2 TCIRG1 TERF2 TFB1M THBD THBS1 THOC1 THRAP3 THUMPD1 TIMMDC1 TIMP3 TK1 TLN1 TMED1 TMED8 TMED9 TMEM209 TMEM245 TMEM259 TMEM70 TMSB4X TMX4 TNFAIP2 TNFAIP8 TNRC6B TNS3 TOMM70 TOP1 TOR1AIP1 TPD52L2 TPM4 TPP1 TPR TRA2B TRAFD1 TRIAP1 TRIM28 TRIM33 TRIP12 TRIP6 TRIR TSPOAP1 TSPYL5 TUBB6 TUBGCP5 TXN2 TXNL1 TXNRD1 U2AF2 UBA1 UBA3 UBA7 UBE2S UBE2V1 UBE2V2 UBQLN1 UBTF UGP2 UNC50 UPP1 UQCRC1 UROD USP11 USP47 USP5 VAMP8 VARS1 VBP1 VCP VDAC1 VIM VKORC1 VPS18 VTN WASHC3 WASHC4 WDFY4 WDR5 WTAP XAB2 XPA XPOT YBX1 YJU2 YTHDF3 YWHAB YWHAE YWHAG YWHAQ YWHAZ ZMAT2
Column: PRO-34-e70144-s002.xlsx-Supplementary_Table_3-Unnamed_4

Genes (80): ABI1 ACSL1 ACTG1 AHNAK ALDH9A1 ALDOC ARFIP1 ATP5F1A CAPG CD276 CD55 CD82 COPB2 COX5B CSTB DAZAP1 DPYSL2 ECM1 ENG ETV6 EWSR1 EXOSC5 FABP5 FERMT3 GANAB GMFG GNG12 GRN GSN H1-0 H2AC14 HIF1AN HMBS HNRNPA2B1 HNRNPL HSP90AB1 HSPA8 HSPB1 HSPD1 IL3 IMPDH2 ITGB2 JMJD1C JPT1 LAP3 LMAN1 MAN2B1 MCM7 MRPL46 NARS1 NONO NXF1 OGA PCBP1 PDCD6IP PIGS PREP PSMG1 RLIM RNH1 RNPEP RPL13 RPL36AL RTN4 S100A11 SEC22B SGK3 SYK TERF2 THOC1 TLN1 TPP1 TRIM28 TSPOAP1 TUBA1A TXNL1 UPP1 VIM YBX1 YWHAQ
Column: PRO-34-e70144-s002.xlsx-Supplementary_Table_5-Unnamed_2

Genes (120): ACLY ACTG1 ADAR ADRM1 AIFM1 ALB ALDOA ALDOC ANXA4 APOE ARMC1 ASB12 ATP5F1B CAD CALR CANX CAPG CCT4 CCT5 CCT8 CES3 COLGALT1 CTPS1 DIABLO DOCK8 DPYSL2 DUT EIF1AX EIF4B ENO1 FASN FKBP8 G6PD GAPDH H2BC13 H3C13 H4C16 HADH HLA-B HNRNPA1 HNRNPA2B1 HNRNPA3 HNRNPU HSP90AA1 HSP90AB1 HSP90B1 HSPA2 HSPA5 HSPA8 HSPA9 HSPB1 HSPD1 HYOU1 IMMT ITGA5 LCP1 LSM2 MAP4 MEF2C MSN MYL12A NAP1L1 NSDHL P4HB PCBP2 PDIA3 PDIA6 PFN1 PGK1 PKM PLD4 PLIN3 PPA1 PPIA PPIB PPIH PPT1 PPWD1 PRKCD PRKDC PSMC2 PSMD12 RBBP7 RHBDF2 RNF5 RNH1 RPL10L RPL13 RPL19 RPL29 RPL30 RPL4 RPN1 RPS11 RPS15A RPS3A RPS8 SCAMP3 SEC22B SF3B1 SLC2A5 SND1 SNRPD2 STOML2 THBS1 THRAP3 TLN1 TNFAIP8 TOMM70 TRIM28 TSPYL5 TUBA1A TUBB4B TUBB6 UQCRC1 VARS1 VIM YBX1 YWHAG YWHAZ
Column: PRO-34-e70144-s002.xlsx-Supplementary_Table_6-Unnamed_2

Paper: PMC12023407
